Paper: PMC8756551
Gene lists read by software from the paper's tables and supplementary files (Rummagene). Names were converted to human gene symbols, whatever the organism studied; row order is not kept.

Column: main.nxml--Unnamed_0
Caption: most frequently mutated gene in BC, was similar in the two datasets (Figure 2, **Table 1**)  Selection pressure for 23 BC driver genes in HKBC and TCGA-EA studiesGeneTP53PIK3CACDH1MAP3K1PTENMAP2K4FOXA1KMT2CGATA3RUNX1TBX3PIK3R1RB1CBFBNCOR1AKT1GPS2ARID1ACTCFCDKN1BNF1BRCA1ERBB2
Genes (23): PTEN, RUNX1, MAP2K4, AKT1, GPS2, MAP3K1, GATA3, RB1, PIK3R1, TP53, ARID1A, PIK3CA, CTCF, CDH1, FOXA1, NCOR1, BRCA1, ERBB2, NF1, CDKN1B, TBX3, CBFB, KMT2C
